Paper: PMC10774954
Gene lists read by software from the paper's tables and supplementary files (Rummagene). Names were converted to human gene symbols, whatever the organism studied; row order is not kept.

Column: mmc5.docx-0-Driver_gene
Caption: Supplementary Tables
Genes (9): ERBB2 EGFR RET MET ROS1 NTRK1 ALK BRAF KRAS

Column: mmc4.xlsx-Small_variants-Unnamed_2
Caption: Supplementary Table S2
Genes (25): ERBB2 PIK3CA ARID1A TP53 STK11 KEAP1 BRIP1 ALK BAP1 BRAF RET MUTYH SDHA KRAS FLCN ARID2 BRCA2 ROS1 HRAS SMARCA4 EGFR PALB2 MET ARID1B PBRM1

Column: mmc4.xlsx-Fusions-oncogene
Caption: Supplementary Table S2
Genes (6): ALK FGFR1 ROS1 MET RET NTRK1

Column: mmc4.xlsx-Fusions-gene_a
Caption: Supplementary Table S2
Genes (10): KIF5B RET EZR CCDC6 CD47 TPM3 EML4 CD74 PCDH11X ALK

Column: mmc4.xlsx-Fusions-gene_b
Caption: Supplementary Table S2
Genes (8): ALK FGFR1 MET ROS1 RET COX7A2L KIF5B NTRK1
